Paper: PMC9073319
Source: Rummagene, which extracts columns of genes from supplementary tables. Genes are given as human symbols even where the study used another organism, and not in the table's order.

Column: mmc2.xlsx-TableS6-Unnamed_1; mmc2.xlsx-TableS7-Unnamed_1
Caption: based on the genomic distances between the gene duplicates (see methods) (Supplemental Figure 1; **Supplemental Table 2**)  Document S2. Supplemental Tables 1–7
Genes (7): ARIH1 CS CYP51A1 EMD LCT SYMPK THBS1
